Paper: PMC11005292
Gene lists read by software from the paper's tables and supplementary files (Rummagene). Names were converted to human gene symbols, whatever the organism studied; row order is not kept.

Column: 13058_2024_1812_MOESM1_ESM.xlsx-Sheet1-Supplementary_Table_1_Proteins_from_the_Olink_Target_96_Inflammation_v_3024_panel_included_in_the_analyses_Normalized_NPX_data_for_each_sample
Genes (67): ADA AXIN1 CCL11 CCL13 CCL19 CCL2 CCL20 CCL23 CCL25 CCL28 CCL3 CCL4 CCL7 CCL8 CD244 CD274 CD40 CD5 CD6 CD8A CDCP1 CSF1 CST5 CX3CL1 CXCL1 CXCL10 CXCL11 CXCL5 CXCL6 CXCL8 CXCL9 DNER FGF19 GDNF HGF IFNG IL10 IL10RA IL10RB IL12B IL17A IL18 IL20RA IL2RB IL4 IL6 IL7 KITLG LIFR LTA MMP10 OSM S100A12 SIRT2 SLAMF1 STAMBP SULT1A1 TGFA TNF TNFRSF11B TNFRSF9 TNFSF10 TNFSF11 TNFSF12 TNFSF14 TSLP VEGFA

Column: 13058_2024_1812_MOESM2_ESM.docx-1-Protein
Genes (6): CCL23 CCL28 CCL8 CXCL10 IL10 STAMBP

Column: 13058_2024_1812_MOESM2_ESM.docx-4-Protein
Genes (14): ADA CD8A CSF1 CXCL1 CXCL5 CXCL9 FGF19 IL17A IL6 LIFR OSM S100A12 SIRT2 VEGFA
